Paper: PMC8962085
Gene lists read by software from the paper's tables and supplementary files (Rummagene). Names were converted to human gene symbols, whatever the organism studied; row order is not kept.

Column: 10020_2022_464_MOESM4_ESM.xlsx-Supplementary_Table_3-Unnamed_3
Caption: reported. These variants were identified in 61 patients from 57 unrelated families (Additional file **4**)  Additional file 4: Table S4. Detailed information on patients with inconclusive result
Genes (60): DYNC1H1, FGFR1, CYP2U1, SLC2A1, AP1G2, NR2F2, POLR2A, FBXO11, ATRX, EP300, NR4A2, CLCN4, MYH3, KCNQ5, CHD7, KANSL1, YY1, SHROOM4, FRMD7, NR2F1, TBR1, ACO2, SCN1A, GLDC, KDM5C, MYLK2, TLK2, SOS1, TMEM94, SMARCC1, SCN8A, MED13L, GABRG2, PDHA1, NSD2, KCNMA1, USP9X, COL11A1, LRP1, CAMTA1, TRPM3, SPTAN1, HDAC8, TMPRSS9, NAA15, NSF, FLNA, CUL3, KMT2D, HUWE1, KDM1A, CNKSR2, SCAMP1, ATAD3A, EBF3, SGCE, DPF2, COL4A2, SPTBN1, CHRM1

Column: 10020_2022_Article_464.nxml--Gene
Caption: diagnosis changed the clinical management in 4.0% of the diagnosed patients (16/402 pts) (Table **3**)  The 16 patients in whom clinical management was changed after the genetic diagnosisSCN8APREPLSLC2A1KCNQ2CPS1SCN1ASCN2ATHASS1PRRT2NF1TOR1AARSA
Genes (13): SLC2A1, TH, CPS1, ASS1, SCN1A, PREPL, SCN2A, ARSA, SCN8A, KCNQ2, PRRT2, NF1, TOR1A

Column: 10020_2022_464_MOESM3_ESM.xlsx-Supplementary_Table_2-Unnamed_3
Caption: information about the patients with a positive molecular diagnosis is summarized in Additional file **3**  Additional file 3: Table S3. Detailed information on patients with a positive result
Genes (273): PCDH19, MORC2, NF1, EMC1, FTL, CLTC, NACC1, CACNA1S, KCNA1, CTNNB1, FRMPD4, KCNA2, IFIH1, DLG4, TRRAP, SOS1, ELN, GABRG2, GABBR2, PDHA1, SETD1A, CDK13, DST, PLCB4, GRIN2A, COL4A5, KMT2D, TSC2, KCNT1, MEF2C, EEF1A2, SETBP1, HPRT1, SPRED1, MAP1B, FGFR3, SLC16A2, MAP2K1, CSPP1, EMC10, TH, KCNC1, CSNK2B, COL1A2, MAP2K2, FBN1, ABCD1, PPP2R5D, RAF1, TYR, OTOG, DNM1L, MSL3, ATM, LAMA2, PMP22, SHANK3, HRAS, XPA, ERF, TCF4, TUBB3, NTRK1, IDH2, SCN1A, SLC12A3, ABL1, MAPK8IP3, PPP2R1A, MTOR, BRAF, GABRB2, PREPL, MAST1, MMACHC, MED13L, TFE3, CHRNG, ZEB2, KRIT1, ARID2, GATAD2B, ASS1, CANT1, PTPN11, NAA15, LZTR1, SLC26A3, SOX11, FRRS1L, RPL5, WDR37, EBF3, SLC7A7, TGFBR1, SLC9A6, PHF6, DHDDS, SMC3, ZMYM2, GRIA2, KCNQ2, CC2D2A, ATP1A3, STAT3, DDX3X, KCNMA1, OTX2, FGFR2, MYO18B, NAGLU, PEX5, BUB1B, NFIX, NCDN, ZMYND11, KMT2C, AHDC1, DVL1, EP300, SCN3A, NR2F1, COL9A2, PPP1CB, KDM6B, KMT2B, SMARCB1, PIK3R2, GJA1, COL2A1, WDR45, PIK3CA, UBE3A, FOXP1, DNM1, CDKL5, SMC1A, COL6A2, H1-4, TBL1XR1, ENG, PRPS1, COL6A3, RALA, PRRT2, NSD1, TUBB2A, ERCC6, DLL4, PUF60, SHOC2, POU3F3, SATB1, NARS1, CHD8, GALC, FH, DYNC1H1, PIEZO2, MPZ, CACNA1E, SMAD4, POLR2A, EOGT, DOCK6, USP7, CHD3, PIGT, PACS1, MAF, AKT3, ERCC2, KCND3, PMM2, SLC12A1, KLHL40, SHANK2, KIF11, PURA, GNB1, TRAF7, ALKBH8, CEP152, CPS1, ACTG1, NPHP3, AMER1, AFF4, ARID1A, AP2M1, PIGA, IL1RAPL1, CLCN4, DYRK1A, KCNT2, NIPBL, SACS, ATP7A, SURF1, ARSA, SETD1B, TUBB2B, KDM5C, MAP3K7, ITPR1, NEFL, DCX, NALCN, SATB2, TLK2, ACE, CHD2, CLN6, TET3, FOXG1, DSPP, STAG1, SOX2, ASXL3, RTEL1, MECP2, GNAO1, TUBB4A, ARCN1, ERMARD, ACTG2, EHMT1, DEPDC5, ACTB, GLB1, SCN2A, MAGEL2, PTPN23, FGF12, ASPM, PTEN, ADH5, NKX2-5, CACNA1A, SETD2, TREX1, EZH2, HECW2, ATRX, HK1, SYT1, ANKRD11, ECHS1, KIF1A, DNMT3A, GLI3, CSNK2A1, KMT2A, COX20, NRAS, TRIO, STXBP1, NPRL3, ZNF292, SCN8A, NAXE, ARID1B, LTBP1, PHF21A, RHOBTB2, SLC2A1, GABRB3, TOR1A, KCNQ3, CHD7, SPEN, SMARCA2, TPM2
